Gene lists read by software from the paper's tables and supplementary files (Rummagene). Names were converted to human gene symbols, whatever the organism studied; row order is not kept.

Genes (56): ACE ACE2 ADAM17 AGT AGTR1 AGTR2 ALOX5 ANGPT1 ANGPT2 ANGPTL3 ANXA5 AZU1 BAX BCL2 BCL2A1 BCL2L1 CASP1 CASP10 CASP3 CASP6 CCL2 CCL20 CCL5 CDH5 CFLAR CHGA COL18A1 CPB2 CRADD CSF2 CSF3 CX3CL1 CXCR5 EDN1 EDN2 EDN3 EDNRA EDNRB ENPEP F3 FGF1 FGF2 FLT1 FLT3 FLT4 FN1 ICAM1 ICAM2 ICAM3 IFNB1 IL11 IL15 IL1B IL3 RPS27A TXLNA
Column: pone.0045294.s005.docx-0-Supporting_Table_4_Listing_of_genes_under_examination
Caption: singleton pregnancies (n = 6 per group). A total of 114 genes were examined (**Table S4**)  Listing of genes under examination. (DOCX)  Click here for additional data file

Genes (56): CXCL8 FAS FASLG IL6 IL7 ITGA5 ITGAV ITGB1 ITGB3 KDR KIT KLK3 MAS1 MMP1 MMP14 MMP2 MMP9 NOS3 NPPB NPR1 OCLN PDGFRA PDGFRB PECAM1 PF4 PGF PLA2G4C PLAT PLAU PLG PTGIS PTGS2 RHOB RIPK1 SELE SELL SELPLG SERPINE1 SOD1 SPHK1 TEK TFPI TFPI2 THBD THBS1 TIMP1 TNF TNFAIP3 TNFRSF10C TNFRSF10D TNFRSF11B TNFSF10 VCAM1 VEGFA VWF XDH
Column: pone.0045294.s005.docx-0-Supporting_Table_4_Listing_of_genes_under_examination_2
Caption: singleton pregnancies (n = 6 per group). A total of 114 genes were examined (**Table S4**)  Listing of genes under examination. (DOCX)  Click here for additional data file

Paper: PMC3459972
